Paper: PMC6261686
Gene lists read by software from the paper's tables and supplementary files (Rummagene). Names were converted to human gene symbols, whatever the organism studied; row order is not kept.

Column: NIHMS1508060-supplement-18.xlsx-UPREGULATED-gene
Caption: to wild-type excitatory neurons in both mouse and human (Fig. 4E, Supplementary Fig. 13, **Supplementary Table 16**)
Genes (57): AP1S2 ARHGAP26 ASPNAT AUTS2 B3GALT1 BHLHE40 CACNA2D3 CAMK1D CAMK2D CAMTA1 DAPK1 EFNA5 EFR3A EIF2AK2 ELAVL2 ELAVL4 EPB41L3 GABRA1 KCNA1 KCNA2 KCNAB2 KIF21A LUZP1 MAPK10 MAST4 MBTPS2 MORF4L1 MSI2 NAP1L2 NAP1L5 NEBL NEFL NEFM NELL1 NR3C2 OXR1 PACSIN2 PEG3 PELI3 PLCB4 PPP1R1B PREPL RBFOX1 RBMS1 RCAN2 RIMS3 RORA SCN1B SLC24A2 SNRPN STEAP2 TAF3 TBR1 TRPS1 TSHZ1 TTC39B VAMP1

Column: NIHMS1508060-supplement-18.xlsx-DOWNREGULATED-gene
Caption: to wild-type excitatory neurons in both mouse and human (Fig. 4E, Supplementary Fig. 13, **Supplementary Table 16**)
Genes (83): ABR ACTN1 APLP1 ATP8A1 BAIAP2 BDNF BRINP1 BRK1 C2CD2L CADM3 CAMK2B CAMKV CHGB CHST1 CLSTN1 CMIP CNIH2 CPNE6 CRIP2 CTXN1 CYP46A1 DCAF11 DNAJB5 DUSP14 EFNB3 FAM131A FKBP1A FSCN1 FXYD6 GABBR1 GABBR2 GABRA2 GABRA3 GNAO1 GPM6B HMGCR HPCAL4 ICAM5 JPT1 KCNIP2 KCNJ4 LINGO1 LY6H MAPK1 MECP2 NAT14 NCAN NETO2 NPTX2 NPTXR NRXN2 NTRK3 PDE2A PGM2L1 PLD3 PLXNA2 PODXL PPP1R1A PRKCG RAB40B RASGRP1 RASL10A RIMBP2 RRAGD RTN4RL1 SCG2 SDC3 SHISA4 SIRPA SLC8A2 SLITRK5 SNCA SV2B SYT5 SYT7 TMEM158 TMSB10 TUBA1A TUBB4A TYRO3 VGF VOPP1 YPEL1

Column: NIHMS1508060-supplement-17.xlsx-DOWN-REGULATED-gene
Caption: wild-type neurons and 395 genes that are reproducibly down-regulated (Fig. 4A, Supplementary Fig. 12, **Supplementary Table 15**)
Genes (2055): AACS ABCA2 ABCB9 ABCC8 ABHD12B ABHD13 ABHD2 ABI1 ABI2 ABR ACAD8 ACADVL ACAP3 ACKR3 ACSL3 ACSL4 ACTG1 ACTN1 ACTN2 ACTN4 ACTR3B ACVR1 ACVR1C ACVR2A ACVR2B ADAM10 ADAM17 ADAM19 ADAM23 ADAMTS8 ADCY3 ADCYAP1 ADD2 ADIPOR1 ADISSP ADPGK ADRA2C ADRB1 AFF4 AGAP2 AGFG1 AGPAT4 AGRN AJAP1 AK4 AK5 AKAP5 AKAP8L AKIRIN1 AKT2 AKT3 ALAS1 ALCAM ALMS1 AMIGO2 ANAPC5 ANGEL2 ANKIB1 ANKMY2 ANKRD11 ANKRD12 ANKRD13C ANKRD28 ANKRD44 ANKRD50 ANKRD52 ANKRD6 ANKS1B ANO3 ANP32E ANTKMT ANTXR2 AP1S1 AP2B1 AP2M1 AP3S1 APLP1 APMAP APP APPL1 AR ARAP2 AREL1 ARF1 ARF3 ARFGAP1 ARGLU1 ARHGAP10 ARHGAP20 ARHGAP21 ARHGAP32 ARHGAP33 ARHGAP39 ARHGAP44 ARHGDIA ARHGEF12 ARHGEF15 ARHGEF2 ARHGEF3 ARHGEF7 ARHGEF9 ARID1A ARID4A ARL10 ARL14EP ARL15 ARL4A ARL4D ARL8A ARL9 ARMC10 ARNT2 ARPC2 ARPC3 ARPC4 ARPC5 ARPC5L ARPP19 ARPP21 ARRDC2 ARRDC3 ARSB ASAP1 ASB6 ASMTL ASPH ASPHD2 ASS1 ASTN1 ATCAY ATF5 ATF6 ATF6B ATF7IP2 ATL1 ATL3 ATP11B ATP1A2 ATP2A2 ATP2B1 ATP2B2 ATP2B4 ATP2C1 ATP6AP1 ATP6AP2 ATP6V0B ATP6V0E2 ATP6V1H ATP8A1 ATP9A ATXN10 ATXN1L ATXN2 AUP1 AXIN2 AZIN1 B3GAT1 B3GNT2 B3GNT4 B4GALNT1 B4GALT2 BACE1 BACE2 BAHD1 BAIAP2 BAIAP3 BBC3 BBS2 BCAP29 BCAP31 BCAR1 BCDIN3D BCL2L1 BCORL1 BCR BDNF BDP1 BEGAIN BEX1 BEX2 BHLHE22 BICD2 BIN1 BLOC1S6 BMPR2 BNIP2 BNIP3 BRD4 BRINP1 BRINP2 BRINP3 BRK1 BRPF1 BRPF3 BSN BTBD1 BTBD10 BTBD3 BTBD9 BTG3 BTN2A1 BTN3A2 C11orf87 C12orf76 C14orf119 C17orf58 C1GALT1 C1QTNF4 C1orf115 C1orf52 C2CD2L C2CD4C C2orf69 C2orf80 C3orf62 C3orf80 C5AR2 C8orf34 C9orf78 CA10 CA4 CA7 CACNA1A CACNA1C CACNA1E CACNA1G CACNA2D1 CACNB1 CACNB2 CACNB3 CACNG3 CACUL1 CADM3 CALB1 CALM2 CALM3 CALN1 CALR CALU CAMK1 CAMK2A CAMK2B CAMK2N1 CAMK4 CAMKK2 CAMKV CAMSAP1 CANT1 CAP1 CAP2 CAPZB CARM1 CARTPT CASK CAT CAV1 CAV2 CBLN4 CBX4 CBX6 CC2D1A CCBE1 CCDC106 CCDC112 CCDC144A CCDC85B CCDC86 CCDC88A CCKBR CCL5 CCNA1 CCNG2 CCNK CCNY CCSAP CCT5 CCZ1 CD200 CD46 CD47 CD63 CD81 CDC40 CDC42 CDC42EP3 CDC42SE2 CDC6 CDH10 CDH11 CDH18 CDH22 CDH6 CDH8 CDH9 CDK10 CDK17 CDK19 CDK2AP1 CDK5R1 CDK5R2 CDK9 CDKL5 CDKN1A CDKN2D CDYL CEBPA CELF1 CELF2 CELF3 CELF4 CELF5 CELF6 CELSR2 CEP170B CERS1 CERS6 CES4A CFL1 CFLAR CGREF1 CHCHD6 CHD3 CHD4 CHGB CHL1 CHMP3 CHMP4B CHP1 CHPF CHPF2 CHRD CHRM1 CHRM3 CHRNA7 CHRNB2 CHST1 CHST10 CHST2 CIB1 CIC CKAP5 CLASP2 CLCC1 CLCN4 CLDN12 CLIP3 CLK4 CLSTN1 CLSTN3 CLTA CMAS CMIP CMTM4 CNGB1 CNIH2 CNIH3 CNKSR2 CNNM4 CNOT12 CNOT2 CNR1 CNRIP1 CNTN1 CNTN3 CNTN6 COG1 COG2 COG5 COG6 COL10A1 COL26A1 COL27A1 COL5A1 COL5A3 COL6A1 COMMD3 COMMD7 COMT COP1 CORO1A CORO2B CPE CPNE1 CPNE5 CPNE6 CRACDL CREB3 CREB3L1 CREG1 CREG2 CREM CRIP2 CRLS1 CRMP1 CRY2 CRYM CSAD CSGALNACT1 CSK CSMD2 CSNK1A1 CSNK1D CSNK2A1 CSPG5 CSRNP1 CST3 CTC1 CTDSPL CTNNAL1 CTNNB1 CTNND1 CTSB CTSF CTXN1 CUL4B CUX2 CX3CL1 CXADR CXXC5 CYLD CYP1B1 CYP26B1 CYP46A1 CYP4X1 CYRIA CYSLTR1 DAAM1 DACH2 DACT3 DAGLB DBN1 DBNDD1 DCAF11 DCAF13 DCAF6 DCAF7 DCLK1 DCTN1 DCTN5 DDI2 DDN DDOST DDR1 DDRGK1 DDX10 DDX17 DDX50 DDX54 DEGS1 DENND11 DENND3 DENND4C DENND6B DERL1 DERL2 DGAT2 DGKA DGKI DGKZ DHCR24 DIAPH2 DIP2C DIRAS2 DIS3L2 DIXDC1 DLG3 DLG4 DLG5 DLGAP1 DLGAP4 DLK2 DLL3 DMAP1 DMTF1 DMWD DNAJB5 DNAL4 DNER DNMT3A DOC2A DOCK3 DOCK4 DOCK9 DOK5 DOP1A DPF2 DPH2 DPYSL3 DPYSL5 DRAXIN DRC11 DRD1 DRP2 DSP DTNBP1 DTWD1 DTX4 DUSP1 DUSP11 DUSP14 DUSP18 DUSP2 DUSP26 DUSP5 DUSP6 DUSP7 DVL1 DYNC1LI1 DYNLL1 DYNLT1 DYRK2 E2F3 ECE1 ECE2 ECHS1 EDC4 EEIG1 EFCAB11 EFNA1 EFNA3 EFNB3 EGR1 EGR2 EGR3 EGR4 EHBP1 EHBP1L1 EHD2 EHD3 EIF4A3 ELAPOR1 ELK1 ELL2 ELMO2 ELMOD1 EMC10 EMC3 EML1 EMX1 ENC1 ENHO ENPP2 ENPP4 EPB41L2 EPB41L4A EPB41L4B EPHB2 EPHB3 EPN2 ERC2 ERF ERGIC1 ERI3 ERLIN1 ERV3-1 ETF1 ETV3 ETV5 EVL EXOC5 EXOC6 EXOC7 EXOG EXPH5 FAAH FABP3 FABP7 FADS2 FADS3 FAM107A FAM110C FAM117B FAM120A FAM131A FAM13C FAM153A FAM171A2 FAM171B FAM174A FAM228B FAM241B FAXC FBLN7 FBXL16 FBXL2 FBXO10 FBXO17 FBXO32 FBXO34 FBXW7 FEZ2 FFAR4 FGF13 FILIP1 FIP1L1 FJX1 FKBP14 FKBP1A FLCN FLOT2 FLRT1 FLRT2 FLT3LG FMNL2 FNDC3A FNDC9 FNIP2 FOSL2 FOXJ2 FOXN2 FRMD8 FRMPD2 FRMPD4 FRRS1L FRZB FSCN1 FTH1 FUT8 FXYD6 FXYD7 FYN FYRD1 FYTTD1 FZD3 GABARAPL2 GABBR1 GABBR2 GABRA2 GABRA3 GABRA5 GABRB1 GABRB3 GABRG1 GALNT17 GALNT18 GALNT8 GAP43 GAR1 GARNL3 GAS1 GAS7 GASK1B GCNT4 GDA GDF11 GDPGP1 GFOD2 GFPT1 GGCT GHITM GIT1 GLCE GLG1 GLIS3 GLMN GLRA3 GLRX3 GLYR1 GMFB GNA12 GNAI2 GNAL GNAO1 GNAQ GNAZ GNB1 GNB2 GNB4 GNG2 GNG3 GNG4 GNPTAB GNS GOLGA8B GOLM1 GOLM2 GOLT1B GOSR2 GPATCH2 GPC4 GPM6A GPM6B GPR161 GPR162 GPR173 GPR26 GPR27 GPR61 GPR83 GPR88 GPRC5B GPRIN1 GPSM1 GPX3 GPX8 GRAMD2A GRAMD4 GRB2 GRIA1 GRIA2 GRIA4 GRIK2 GRIK4 GRIK5 GRIN2A GRIN2B GRIN3A GRM1 GRM2 GRM3 GRM5 GRM7 GRN GSG1L GSK3B GSKIP GTF2E1 GTF2F2 GTF3C1 GUCY1A1 GUCY1A2 GUCY1B1 GUSB H3-3A HAPSTR1 HBB HCFC2 HDAC9 HDIP1 HECTD2 HECW2 HES2 HEY1 HHATL HIC2 HIP1 HMGB1 HMGCR HMGCS1 HOMER1 HOMER2 HOOK1 HOPX HPCA HPCAL1 HPCAL4 HPRT1 HPS4 HPS6 HRH1 HRH2 HRK HS3ST2 HS6ST3 HSD11B1L HSP90AB1 HSP90B1 HSPA1A HSPA5 HSPA6 HSPB1 HSPB3 HSPBP1 HSPH1 HTR2A HUWE1 ICA1L ICAM5 ICOSLG IDH2 IFI27L2 IFT122 IFT54 IFT57 IGF2R IGFBP5 IGSF3 IGSF8 IKZF4 IL17D IL17RA IL27RA IL34 ILDR2 IMMP1L INF2 ING2 INHBA INPP5D INSM1 INTU IPO13 IPO5 IPPK IQSEC2 IRAG2 IRAK2 IRS2 ISLR2 ITFG1 ITGA3 ITGA7 ITGA9 ITGB8 ITIH5 ITM2C ITPK1 ITPKA JAG2 JAKMIP1 JAM2 JAZF1 JMJD1C JPH1 JPH4 JPT1 JUN JUNB JUND KALRN KATNAL1 KATNBL1 KCNA4 KCNF1 KCNG1 KCNH1 KCNH2 KCNH3 KCNH4 KCNH5 KCNIP2 KCNJ12 KCNJ2 KCNJ3 KCNJ4 KCNJ6 KCNJ9 KCNK1 KCNK3 KCNMA1 KCNMB4 KCNN3 KCNQ2 KCNV1 KCTD1 KCTD12 KCTD15 KCTD16 KCTD17 KCTD4 KCTD5 KDM1A KDM1B KDM5B KHDC4 KHSRP KIAA0232 KIAA0753 KIAA0930 KIAA1328 KIAA1549 KIAA1549L KIF17 KIF1B KIF21B KIF3B KIF3C KIF5C KIFAP3 KIFC3 KITLG KLF10 KLF13 KLF16 KLF6 KLF7 KLF8 KLF9 KLHDC2 KLHDC3 KLHDC8B KLHL2 KLHL23 KLHL25 KLHL26 KLHL4 KMT2C KNOP1 KPNA1 KPNA3 KRABD5 KRT17 L1CAM L2HGDH L3MBTL1 LAMB1 LAMP5 LAMTOR1 LANCL2 LARP1B LARP4B LARP6 LASP1 LATS1 LCLAT1 LCOR LDB2 LDLRAD4 LGI4 LGR4 LHFPL4 LHPP LIAS LIG4 LIMCH1 LIN54 LINGO1 LINGO2 LIPA LITAF LMBR1L LMBRD2 LMO3 LMO7 LMTK2 LNX1 LNX2 LONRF1 LPCAT1 LPCAT3 LPGAT1 LRCH2 LRFN1 LRFN2 LRIF1 LRP1 LRP6 LRPAP1 LRRC2 LRRC3B LRRC57 LRRC58 LRRC7 LRRC8B LRRD1 LRRN1 LRRN2 LRRN4CL LRRTM2 LRRTM4 LRTM2 LSM3 LTBP4 LUC7L3 LUZP2 LY6E LY6H LYPLAL1 LZTS1 LZTS2 MACIR MACROD2 MADD MAFK MAL2 MALL MAN1A1 MAN1A2 MAN1C1 MAN2A1 MAN2B2 MAP2 MAP2K1 MAP2K4 MAP2K5 MAP3K12 MAP3K2 MAP3K5 MAP3K7 MAP4K4 MAP4K5 MAP6D1 MAP7D1 MAPK1 MAPK11 MAPK14 MAPK3 MAPK4 MAPK6 MAPK8 MAPK8IP1 MAPRE1 MAPRE2 MAPT MARCHF1 MARCHF4 MARCKSL1 MARK3 MAS1 MAST3 MBD1 MBD5 MBNL1 MBOAT2 MBOAT7 MBTPS1 MCFD2 MCHR2 MDGA1 MECOM MECP2 MED12L MED13 MED19 MED6 MEF2A MEF2C MEF2D MEGF9 MEIS1 MEIS2 MEIS3 MEMO1 MESP1 METTL9 MFN1 MGAT4B MGAT5B MGP MICAL2 MID1 MIF MINK1 MKNK1 MKRN2 MLIP MLST8 MLXIPL MMD MMP17 MN1 MNT MOB1B MOB3B MORC2 MOXD1 MPHOSPH6 MPHOSPH9 MPP2 MPPED1 MPPED2 MPRIP MPST MR1 MRAS MRPS22 MRPS6 MRTFB MSANTD1 MSL1 MSMO1 MT2A MTCH1 MTHFD1 MTMR12 MTMR14 MTMR6 MTPN MXD1 MYADM MYH10 MYH9 MYL12B MYLIP MYLK MYLK3 MYOM2 MZF1 NAA60 NAB2 NACC1 NADK2 NAGPA NAPB NASP NAT14 NAV1 NAV3 NBL1 NCALD NCAM1 NCAM2 NCAN NCBP1 NCKAP1 NCOR2 NCSTN NDC1 NDFIP1 NDFIP2 NDRG1 NDUFAF1 NECAB2 NEDD4L NEIL1 NEK10 NEK9 NELL2 NET1 NETO2 NEURL1B NEUROD2 NEUROD6 NEXMIF NFAT5 NFKBIE NFX1 NGB NGEF NHLRC3 NIBAN2 NIPA1 NISCH NKD1 NLGN2 NLGN3 NLGN4X NLRP1 NNAT NOL4 NOM1 NOS2 NOVA2 NPAS2 NPAS4 NPDC1 NPIPB5 NPM3 NPPA NPR2 NPTN NPTX1 NPTX2 NPTXR NPY1R NR2F1 NR4A1 NRBP2 NRCAM NREP NRGN NRN1 NRP2 NRXN1 NRXN2 NRXN3 NSMF NT5DC3 NTM NTRK2 NTRK3 NUCB1 NUDCD1 NUDT14 NUDT16L1 NUDT4 NUFIP1 NUFIP2 NUMBL NUP133 NUP153 NUTF2 NWD1 NYAP2 OAZ1 OGA OGG1 OLFM1 OLFM2 OLFM3 OPA1 OPA3 OPN3 OPRL1 OR14I1 ORC4 ORC6 OSBP2 OSBPL1A OSBPL5 OSBPL8 OST4 OTUB2 OTUD1 OTUD4 OTUD6B OXCT1 P2RX5 P2RX7 PABPC1 PABPN1 PACSIN1 PAFAH1B3 PAGR1 PAK1 PAK3 PAK4 PAK6 PALM PALM2AKAP2 PALMD PANK3 PAPSS1 PAQR3 PARM1 PARP1 PCDH10 PCDH17 PCDH19 PCDH8 PCDHB4 PCLO PCMT1 PCP4L1 PCSK2 PDCD10 PDCD6 PDE1B PDE2A PDE4C PDE4DIP PDE7A PDE7B PDE8B PDGFA PDGFB PDIA5 PDK1 PDK2 PDP2 PDYN PDZRN3 PEA15 PELI1 PENK PEX13 PEX5L PFKL PGAP1 PGBD5 PGM2L1 PGRMC1 PGRMC2 PHACTR1 PHACTR3 PHAF1 PHF20L1 PHF21B PHLPP1 PHLPP2 PHTF2 PHYHIP PHYHIPL PI4KA PIANP PIAS1 PIAS3 PIBF1 PID1 PIGS PIGV PIM2 PIP4K2C PIP5K1A PIP5K1B PIP5K1C PISD PITPNM2 PITPNM3 PIWIL2 PKDCC PKIA PKNOX2 PLA2G12A PLAAT3 PLCB1 PLCD3 PLCE1 PLCL1 PLD3 PLEKHA5 PLEKHB1 PLK2 PLPBP PLXNA1 PLXNA2 PLXND1 PM20D2 PMP22 PNCK PNMA5 PNRC2 PODXL POLE4 POLR1C POLR1F POLR2A POLR2L POLR3D POLR3GL POR POU2F2 PPAT PPDPF PPFIA2 PPFIBP1 PPL PPM1E PPM1H PPM1L PPM1M PPP1CA PPP1CB PPP1R12A PPP1R12C PPP1R15A PPP1R1A PPP1R3B PPP2R1B PPP2R2C PPP2R5A PPP2R5C PPP2R5E PPP3CA PPP3CB PPP3R1 PPP4R2 PPP4R4 PPP6C PRDM15 PRDM2 PREB PRICKLE2 PRKAA2 PRKAB2 PRKACB PRKAR1A PRKAR2B PRKCB PRKCD PRKCG PRKCI PRKDC PRKG2 PRMT8 PRNP PRR14L PRRC2C PRRG3 PRRT1 PRRT2 PRXL2A PRXL2B PSD PSD2 PSD3 PSEN1 PSIP1 PSMB10 PSMB2 PSMB7 PSMD2 PSMD8 PSMG4 PSRC1 PTBP1 PTBP3 PTCHD1 PTGDS PTGER3 PTGFRN PTGS2 PTK2 PTMS PTN PTP4A2 PTPDC1 PTPN1 PTPN11 PTPN2 PTPN4 PTPN5 PTPRA PTPRB PTPRF PTPRG PTPRN PTPRO PTPRR PTPRS PURB PWWP2A PWWP2B PWWP3B PXMP4 PYGO2 R3HDM1 R3HDM2 RAB10 RAB11FIP1 RAB11FIP4 RAB15 RAB1A RAB21 RAB24 RAB27B RAB33A RAB36 RAB3D RAB40B RAB40C RABEP1 RAC1 RAD21 RAF1 RALA RALGDS RAP1B RAP1GAP2 RAP2B RAPGEF5 RAPH1 RASAL1 RASAL2 RASD1 RASGEF1A RASGRF1 RASGRF2 RASGRP1 RASL10A RASL10B RASL11B RBBP5 RBBP7 RBFOX3 RBM14 RBM24 RBM25 RBM26 RBM3 RBM47 RBM5 RBP4 RC3H1 RCOR1 RDH11 REEP1 REEP5 REV1 RFK RFTN1 RFX3 RGL1 RGMB RGP1 RGS12 RGS14 RGS4 RGS6 RGS7 RGS7BP RHBDD2 RHNO1 RHOBTB1 RHOBTB2 RHOT1 RHOT2 RIC8A RILPL1 RILPL2 RIMBP2 RIN1 RIPK2 RIPOR2 RLF RLIG1 RMDN3 RNF103 RNF112 RNF138 RNF144A RNF145 RNF150 RNF166 RNF169 RNF181 RNF24 RNF34 RNF5 RNPEPL1 ROCK2 RPL32 RPL36 RPL7L1 RPRM RPRML RPS27L RPS6KA3 RRAGD RRP1B RRP7A RTL6 RTN1 RTN4 RTN4R RTN4RL1 RTN4RL2 RTP1 RUNDC3A RUNX1T1 RYBP SAMD8 SAPCD2 SATB2 SBNO1 SC5D SCAI SCAPER SCARB1 SCD5 SCG2 SCG3 SCHIP1 SCN2A SCN3A SCN3B SDC3 SDCBP SDCBP2 SDR16C5 SEC11C SEC23IP SEC61A2 SECISBP2L SEMA3D SEMA4A SEMA5B SEMA6B SEPTIN11 SEPTIN3 SEPTIN5 SERBP1 SERINC3 SERINC5 SERPINE2 SERPINI1 SERTAD2 SERTAD4 SERTM1 SESN3 SET SEZ6 SEZ6L SFMBT2 SFT2D2 SGIP1 SGTB SH2D3A SH2D3C SH2D5 SH3BGRL3 SH3BP5 SH3GL1 SH3GL3 SH3RF2 SH3TC2 SHANK2 SHISA4 SHISA7 SHISA9 SHISAL2A SHMT2 SHROOM2 SIAH1 SIGLEC10 SIGMAR1 SIN3B SIPA1L1 SIPA1L2 SIRAL1 SIRPA SKIL SLBP SLC12A8 SLC12A9 SLC16A2 SLC17A7 SLC1A2 SLC1A6 SLC20A2 SLC22A17 SLC23A2 SLC25A14 SLC25A19 SLC25A22 SLC25A23 SLC25A29 SLC25A30 SLC26A4 SLC26A8 SLC27A2 SLC29A1 SLC29A3 SLC29A4 SLC2A13 SLC2A8 SLC30A1 SLC30A3 SLC30A4 SLC35E3 SLC35E4 SLC35F6 SLC38A7 SLC39A10 SLC39A14 SLC44A1 SLC44A2 SLC4A3 SLC6A11 SLC6A17 SLC8A2 SLC8A3 SLC9A6 SLIT1 SLIT3 SLITRK1 SLITRK2 SLITRK4 SLITRK5 SLN SMAD1 SMAD3 SMAP2 SMARCA1 SMARCA2 SMARCD1 SMC2 SMIM29 SMIM43 SMPD3 SMPDL3A SNAP29 SNAPC2 SNCA SNN SNRPD2 SNTA1 SNTB2 SNX10 SNX3 SOCS7 SORBS2 SORCS3 SORT1 SOS1 SOS2 SOWAHA SOX11 SOX13 SOX2 SOX4 SOX8 SOX9 SP2 SP4 SPARC SPATA2 SPATS2L SPCS3 SPEF1 SPEG SPHKAP SPNS1 SPOP SPPL2A SPRED1 SPRED2 SPRED3 SPRN SPRY1 SQLE SREK1 SREK1IP1 SRGAP3 SRP19 SRPK1 SRPK2 SRRD SRSF10 SSBP2 SSBP4 SSH2 SSTR1 SSX2IP ST6GAL2 ST8SIA3 STAG2 STARD3 STARD3NL STIM1 STK11IP STK24 STK25 STK32C STMN1 STMN2 STMN4 STRIP2 STRN4 STT3B STX10 STX1A STX2 STX3 STX6 STYK1 SUB1 SUGT1 SUMO3 SUN1 SUPT20H SURF4 SV2B SVOP SYBU SYCP3 SYN2 SYNGAP1 SYNGR1 SYNJ1 SYNJ2BP SYNPO SYNPR SYP SYT1 SYT11 SYT16 SYT17 SYT5 SYT7 SYTL2 SYVN1 TAB2 TACC1 TACC2 TAF11 TAFA1 TAFA2 TAMALIN TANC2 TAOK1 TAPT1 TARBP1 TASL TASOR TASP1 TBC1D23 TBC1D24 TBC1D9 TBCD TBCEL TBL1XR1 TBL2 TCAP TCERG1L TCF20 TCF4 TCFL5 TDG TDRD7 TECPR1 TECPR2 TEP1 TERF1 TESPA1 TET3 TFCP2 TFDP1 TGFBR3L TGOLN2 THAP11 THBS1 THRA THRB THUMPD3 TIA1 TIAM2 TIMP2 TIPE1 TIPRL TLE3 TLN2 TM2D1 TM2D3 TM6SF1 TM7SF2 TM9SF2 TMED3 TMED7 TMEM107 TMEM121 TMEM121B TMEM127 TMEM131 TMEM132A TMEM132B TMEM132D TMEM150C TMEM151A TMEM158 TMEM161B TMEM181 TMEM184B TMEM196 TMEM198 TMEM200A TMEM203 TMEM205 TMEM229B TMEM245 TMEM260 TMEM38A TMEM39B TMEM41A TMEM43 TMEM47 TMEM50A TMEM53 TMEM59L TMEM63B TMEM67 TMEM68 TMEM74B TMEM80 TMEM8B TMEM9B TMOD3 TMSB10 TMSB4X TMTC1 TNFRSF11A TNFSF13B TNKS2 TNNI3K TOB1 TOX3 TP53BP1 TP53I11 TPBG TPD52L1 TPM3 TPPP TPPP3 TPST2 TPX2 TRABD2A TRIM24 TRIM3 TRIM33 TRIM9 TRIO TRIP13 TRMT6 TRPC1 TSGA10 TSHZ2 TSHZ3 TSLIG1 TSN TSPAN14 TSPAN17 TSPAN7 TSTD1 TTC14 TTC9 TTC9B TTL TTLL7 TTYH1 TTYH3 TUBA1A TUBA4A TUBB TUBB2A TUBB4A TUBB4B TUBGCP4 TUSC3 TWF2 TWSG1 TXN TXNDC12 TXNIP TYRO3 TYW1B UBA6 UBAC2 UBALD2 UBE2B UBE2D2 UBE2J1 UBE2R2 UBE2W UBE3A UBE3C UBL5 UBR3 UBR7 UBTF UBXN6 UCHL1 UHMK1 UHRF2 ULK3 UNC5B UNC5C UNC80 USP12 USP14 USP2 USP25 USP35 USP37 USP43 USP46 USP7 UTP6 VAMP2 VAMP3 VAMP7 VASH1 VASN VAT1 VEZT VGF VGLL4 VHL VIPR1 VKORC1L1 VLDLR VOPP1 VPS29 VPS33A VSTM2L VXN WASF1 WBP11 WDFY2 WDR1 WDR13 WDR17 WDR47 WDR48 WDR6 WFDC2 WNT10B WNT2 WNT2B WSB1 WSB2 WTIP WWC1 XKR4 XPNPEP3 XPO7 XYLT1 YEATS2 YIF1A YIF1B YIPF4 YIPF5 YJEFN3 YKT6 YPEL1 YTHDC2 YWHAB YWHAG YWHAH YWHAQ YWHAZ YY1 ZBTB18 ZBTB44 ZBTB46 ZBTB8A ZCCHC12 ZCCHC17 ZCCHC8 ZDHHC14 ZDHHC23 ZDHHC8 ZEB2 ZFAND3 ZFAND5 ZFR ZFYVE21 ZFYVE28 ZMYM3 ZMYND11 ZMYND19 ZNF148 ZNF154 ZNF174 ZNF184 ZNF281 ZNF320 ZNF324 ZNF335 ZNF350 ZNF354C ZNF391 ZNF43 ZNF432 ZNF436 ZNF445 ZNF451 ZNF502 ZNF503 ZNF506 ZNF512B ZNF567 ZNF568 ZNF587 ZNF605 ZNF615 ZNF618 ZNF639 ZNF667 ZNF669 ZNF682 ZNF692 ZNF701 ZNF703 ZNF706 ZNF708 ZNF711 ZNF721 ZNF770 ZNF785 ZNF793 ZNF827 ZNF831 ZNF844 ZNHIT1 ZNRF1
